Paper: PMC11137767
Gene lists read by software from the paper's tables and supplementary files (Rummagene). Names were converted to human gene symbols, whatever the organism studied; row order is not kept.

Column: IFSO_10_2340272.nxml-Table_1-Target; IFSO_10_2340272.nxml-Table_2-Protein_name
Genes (10): ACE, AKT1, CNR1, ESR1, ESR2, GSK3B, LDLR, PPARA, PPARG, PTGS2
